Paper: PMC4445750
Gene lists read by software from the paper's tables and supplementary files (Rummagene). Names were converted to human gene symbols, whatever the organism studied; row order is not kept.

Column: tp201513a.nxml--UCSC_REFGENE_NAME
Caption: were excluded, revealing that cognitive appraisal levels triggered a broad signature in the genome. **Table 1**  Top 50 most significantly differentially methylated CGs sorted by P-value and FDRTUBGCP6TSEN54SEMA6BMIR140;WWP2MBPSEPT9SLC9A9LTAPDGFDSP4OSBPL5KIF4BNR1H3ESM1BANPZC3H12ASLC23A1CECR2ABCC1CLCN7TAPBPLC15orf26CLEC2DATL3IFFO1KLF5LCKFUT4SLC1A7MAD1L1LOC647121FBXO6;FBXO44SLC12A9;TRIP6IFFO2FOXK1
Genes (31): NR1H3 CFAP161 SLC23A1 FUT4 TSEN54 KLF5 ZC3H12A IFFO1 KIF4B CLCN7 LTA CECR2 ATL3 MAD1L1 SLC9A9 TAPBPL SEMA6B LCK SEPTIN9 BANP OSBPL5 IFFO2 SLC1A7 ABCC1 TUBGCP6 MBP PDGFD FOXK1 ESM1 SP4 CLEC2D

Column: tp201513x1.xls-Table_S1-Unnamed_6
Caption: Click here for additional data file
Genes (828): KLF2 TVP23A COMMD3 PCYT1A MICU2 TIAM1 CRTAM RAI1 SLC6A18 IL36G ZNF853 LCP2 CCDC85C TTLL4 SMCO4 PHLDB3 RIPK2 HAL UTP4 TAF1B GAK ZNF391 SYNGAP1 ALPG ENTREP2 TLE4 SETD5 PPP3CC GASK1A CFAP92 MICB XYLT1 SNX24 DDR1 SLFN5 TMEM244 VOPP1 PDZRN4 ZHX2 CD3E BATF MAP2K1 KCNK15 TECR TBCD RNF220 GRK2 ADGRG3 GOLGA3 PEX14 LAYN INPP5A PPFIA3 SLC27A1 ZC3H12D HLA-DRB1 RAD21 PIK3R6 RPS11 IFNGR2 USP47 PDE7B COG1 RTKN2 FAM169A RASSF9 PHLPP1 ANKRD11 MRPL41 CERS6 SUSD4 CGN SSH2 VPS37B KLF5 MPO RPS6KA1 SLFN13 ASPSCR1 ZNF718 MYOM2 ZNF337 SCIMP AHDC1 CDK14 ADORA3 HACE1 POLA2 HSPBAP1 TNN TNIP3 FCER2 CRAMP1 IGF1R CLDN1 ZNF431 XPO6 STAT5B XXYLT1 CYTH3 FASLG AP2A2 ATP9B RPH3AL CHRNA6 FBLN5 NLRP2 FYN AZU1 NEGR1 SRSF3 HPGDS KIF26B ARHGEF10 SMIM24 ZFPM1 IFIT5 PDHA2 RNMT GALNT1 BIN3 CD2 SLCO4A1 FOXJ2 ZBTB46 PRKCH ZNF300 CD7 SUSD6 RADIL GIMAP4 CSMD1 ERGIC1 ENDOD1 CR1L ARHGAP10 CDR2 CD22 RCBTB2 PNOC SLC2A1 TSPAN5 CLCN1 GBE1 RIN3 GAL3ST4 CST9L ZNF124 CECR2 CMYA5 FAM162A SGK1 RCAN3 PDCD6 FRMD4A RSAD2 ERI3 RAG1 TBL1XR1 MAN1C1 TTC39C GP9 BCL9L ARID5A SPIN1 TACC1 SP4 PTGFRN RRM2 LOXL1 R3HCC1 PRAMEF5 GMDS SH3RF3 SLC25A46 PCMT1 COLEC10 USP7 AHRR CHRM3 RFTN1 H4C16 CHD9 BICRA IL12RB2 ARHGAP45 CORO1C TBC1D10C SMYD4 GIMAP5 VTI1A LRIG1 UCMA TRIP11 BNIP2 CYP1A1 CRISPLD2 CD177 NIBAN1 CERK IQGAP1 QRFP LOC728743 TUBGCP3 CDC42BPB TTC7A ZNF423 PLA1A ZC3H3 JPH3 TAOK3 NUCLEOLIN ACSBG1 PRMT7 KLRD1 EVPL NLRP13 USP25 ID3 C4BPA ATF7IP KCNE1 ZNF592 ANKFY1 MCM3 KIF4B EGR3 LCK PPP2R5A TMEM163 TBC1D1 MPI ZFP36L1 CYTIP DIP2C APBA3 DENND3 SORCS2 LRFN3 BLK ZAP70 ZC3H12A DENND2D MPHOSPH9 TAFA2 DHX9 RXRA SIT1 ANKS1A ABHD15 TRAF1 IGF2BP3 MYO1F ABHD5 ZBTB38 SPARC ATL3 IZUMO1 SEMA6B ZNF714 C6orf58 DOCK1 GPRIN3 PTDSS1 NRROS IFITM1 IL7R CLASRP WDR37 HLA-G ANTKMT ANO10 C1orf174 FAM53B TSPAN16 PNPLA2 SLX9 TOX KAT7 HDAC1 ETF1 ETS2 CCDC12 GCFC2 TXNRD2 ZNF496 SERGEF EHD1 ZNF598 DENND11 DGKA CACHD1 HTRA4 TBC1D2 METAP2 B2M IRF6 RNF149 GML TIMELESS DCBLD1 SLAIN2 CLPB SEZ6L KCNQ3 RNASE2 VANGL1 KLHDC7A TCERG1L MYLIP KLHL36 UBR5 GBP1 SYT16 MINPP1 SLC7A5 ILDR1 FNDC3A PALD1 RALGAPA2 ELANE TRIM27 GARIN3 NKAIN4 ITK STK17A PPM1F NOL4L SPTBN1 CYSTM1 AIP IPMK ANGPT1 SNED1 SND1 P2RX1 RGS6 SLC43A2 TMEM245 LARS2 PLPP4 TENT5A GLB1L2 MUCL3 NADK TPRA1 LSP1 FOXN3 WDTC1 MACC1 LBH FAM20A DDX6 MYO1D PTPRE PCNX2 CYP2W1 TESPA1 SFTPD TNFRSF10D TRIT1 LEFTY2 SBNO2 FBP2 ITPKC HLA-DMB MAFK RORA ROBO3 CLPP ZNF536 NTN1 PGPEP1 PPP1R2 MORC2 EVA1B SLC12A9 MAP3K14 SLC11A1 LRRC47 H6PD RALBP1 TUBGCP6 ZMYM4 BIK SEC24D ESR1 CRADD BTNL9 THAP12 ST3GAL2 GPR65 ASCC2 TCEANC2 JARID2 NISCH CYFIP1 KRT1 LARP4B MED21 MYO15A PIK3CD ELOF1 TMEM94 OXNAD1 STOX2 TMEM106A PXK CD28 CHSY1 IKZF1 BAHCC1 PCDHB16 PEAK3 CFAP97 S100P GHITM ATP8B4 TPRG1 DTX1 UVRAG SCARB2 CLINT1 SLC12A7 HLA-DQB1 NPPB TREML2 CCR8 TLR6 MPZL3 UBE4A SLC38A2 CEP350 CCNL1 NKAIN1 CD300LB NOTCH4 FBXL18 UVSSA LPCAT1 RFX8 HCN2 DLK1 NRF1 SEMA4B FAM219B RETNLB BLTP3A DAZL TNFRSF1A ASB1 ST6GALNAC1 KIF14 BEGAIN NR4A2 TMEM150B HLX S100A8 ETNK1 SMIM11 ACAT2 KRT17 ZCCHC14 RLIG1 SPATA31A3 TM7SF3 LAPTM5 LRRC41 MROH6 RANBP9 PASK FRK EVL BANF2 ZFP36 ARRDC1 PANK4 PIP4K2A PIK3R2 TEN1 FAM107B HIP1 C14orf119 ACTR3 GP5 TLE1 SGIP1 ESYT2 ZFYVE28 LRRC1 GNA12 HIVEP1 ITPKB FUT4 SLC43A1 ELMO1 ATP8A2 RPS6KA2 COA1 ZFAND3 CCND2 CCDC152 GRPEL2 PRDM9 TMC2 GIMAP7 TMX1 ETS1 ADORA2B LTBR PKN3 ABHD16B PHC3 CAPZB NFE2L3 JAK2 TNS3 NIPAL3 TNFRSF1B DNAAF8 MYO16 LIME1 RBM4B KCNA3 NID1 CCR1 MSC ARID3A LTC4S PYM1 CD93 SOCS1 KCNJ12 PRTFDC1 ASAP1 KSR1 NSMCE2 ZNF83 NDUFS8 MGAT5 WNT5A RASSF4 TNFAIP6 EPHB3 CDKN2AIP PFKFB3 CCDC57 IL16 DNAJB6 BAZ2B ARHGEF19 COL23A1 MT2A TTLL5 IL1R1 IFIT1B DOCK10 CBX5 IL21R SLC25A32 PKD1L1 FOXN2 RHOH DNAJB13 BMPR1A UBAC1 RAD51B SLC20A2 TPPP HTT ADAP1 FGR TRIM71 RFFL KLF11 IRF1 HTRA1 HERPUD2 FSTL4 TRIM26 HDAC4 MAP3K11 FARS2 GALNT18 RTP5 PPCDC SLC25A33 S100A9 MGMT AIM2 CARS2 ARMH3 GKN1 KLHL29 HECW2 NTHL1 CDKAL1 SOX5 HLA-DQB2 DEFB129 CCKBR AGFG2 TAPBPL SLC68A1 ARID5B ATP8B3 TAP1 GSAP ANKRD33B KIF21B PRELID3B SKI CBFA2T3 RBMXL2 GPX2 PAG1 KCTD13 VNN1 PLXNC1 SFXN5 GNAI1 ETV6 RAB8B LYRM9 BNIP3 DHRS3 KLHL8 GAREM2 PLCH1 RASA3 TMEM109 AEN LNX2 FYCO1 TNXB MTA2 PTCHD3 SH3TC1 YWHAG DES GRB10 PLEKHG3 WNT6 FAM167B MACF1 IRAK2 CENPF EPC2 CYRIA SLC9D1 SPRED2 RASSF2 LZTS2 SLC9A9 ADAM23 NMT2 LRP5 ARL8A TOLLIP SRD5A2 FOXK1 ADAMTS2 NCMAP ANKH ARHGEF3 DOK1 CREB3L2 ABTB2 CXXC5 CA6 BCAT1 ZNF516 TAS2R60 MOSPD3 TRIM31 COBL PPP2R5E LMO2 GNG7 RIPK4 ANKRD22 DOP1B KDM6B KIAA0513 KIF13B FBXL4 FBXL14 EBF3 KIAA0319L TSEN54 ARHGDIB CFAP161 PELI1 SECTM1 ISG20 QSER1 CTSZ OBI1 SLX4 SULT1C4 FRMD4B ZNF98 TOR3A ACER3 RNF222 CUBN UNC93B1 SOD3 SF3B3 CDH9 PRKRIP1 TEX2 IFFO2 DCAF5 NPHP4 NAP1L4 KCTD12 HIVEP2 NFKBIA NET1 MTSS1 PLCB2 ADGRD1 HLA-E NEDD9 PIK3R5 HLCS RHEB PEX6 PDCD1 GNA13 RGS10 SBF2 SAMD3 ADAMTS1 AFG2A CAPN8 SESN1 WDFY2 KLRG1 TTC19 ZBTB2 TTC7B WDR90 MAN2B1 PLK3 PRAG1 SNX29 OR5AU1 DCTN2 ZBTB25 CCDC88C PIGR TRIM22 UCP2 SSBP2 NTAN1 WIPF1 CCDC149 TUBB FLRT2 TTLL8 WDR20 UCK2 TSPAN18 UBR4 TRIP4 NES CD5 XKR5 TRIO MICAL2 LY96 TC2N KDM4B SDCBP2 NUP210 GLMN TECPR1 COL28A1 GRK5 HOXB2 IL19 ATP10A PITPNM2 DNHD1 ASIP STK24 CCR6 ST6GALNAC2 CKM SLC1A7 MTHFD1L CHD5 BLVRA TSPAN13 ASF1A CHMP4B CHST2 CNTNAP1 PTPRCAP HLA-B SLC7A8 HLA-DQA1 SESTD1 TMEM263 TMEM91 NFIA HECA METTL22 EIF3J PON1 SHKBP1 ANKRD28 GRIK4 FNBP1 EPX E2F1 DBF4B AARS1 VMP1 CAMTA1 LPIN1 MMADHC ZSCAN25 SYNJ2 UGT3A1 SLC49A4
